Gene lists read by software from the paper's tables and supplementary files (Rummagene). Names were converted to human gene symbols, whatever the organism studied; row order is not kept.

Genes (14): ZBTB17 CHEK1 GADD45G CDC25A MAD1L1 CHEK2 SFN GADD45B CDC25C PKMYT1 MDM2 TP53 CDC25B GADD45A
Column: 12859_2018_Article_2480.nxml--Prostate; 12859_2018_Article_2480.nxml--Lung; 12859_2018_Article_2480.nxml--Leukemia; 12859_2018_Article_2480.nxml--Unnamed_7; 12859_2018_Article_2480.nxml--Unnamed_9
Caption: the same community with η publications, we calculate its z-score denoted with z as \documentclass[1**2**]  The pairs of genes in the same community which have z-score values greater than 2CDK2CDKN1AHDAC2CDK6CDC25CMDM2CDK4ATMRB1CDKN2ACCNB1PCNACHEK2ABL1ATR

Genes (11): CDK6 RB1 CDK1 TP53 HDAC1 CHEK2 CDKN2A CHEK1 CDK4 CDKN1A ATR
Column: 12859_2018_Article_2480.nxml--Unnamed_0

Genes (15): CHEK2 CDK2 CCNB1 PCNA CDC25C CDK4 ATM MDM2 CDKN2A CDK6 ATR ABL1 RB1 CDKN1A HDAC2
Column: 12859_2018_Article_2480.nxml--Unnamed_1

Paper: PMC6278053
